Source: Rummagene, which extracts columns of genes from supplementary tables. Genes are given as human symbols even where the study used another organism, and not in the table's order.

Genes (8): DDX1, DDX17, DDX21, DDX3X, DDX5, DHX30, DHX36, DHX9
Column: 41467_2024_54592_MOESM1_ESM.pdf-12-DEAD_DEAH

Genes (26): ADAR, APOBEC3B, ELAVL1, ERH, FBL, FMR1, IGF2BP3, LUC7L2, MOV10, NUCLEOLIN, PABPC1, PABPC4, PRPF40A, PTBP1, RARS1, RTCB, RTRAF, SNRNP200, SNRPA, SNRPD3, SRSF1, TSLIG3A, UPF1, VARS1, WDR33, YTHDC1
Column: 41467_2024_54592_MOESM1_ESM.pdf-12-Other_RNA

Genes (105): APOBEC3B, BCLAF1, DCTN1, DDX1, DDX17, DDX21, DDX3X, DDX5, DHX30, DHX36, DHX9, ELAVL1, ERH, FAM120A, FBL, FMR1, FXR1, H1-2, H1-5, HMGA1, HNRNPAB, HNRNPC, HNRNPD, HNRNPDL, HNRNPH1, HNRNPH3, HNRNPM, HNRNPR, HNRNPU, HNRNPUL1, IGF2BP1, IGF2BP3, KIF2A, LRRC59, MATR3, MOV10, NCBP1, NONO, NUCLEOLIN, NUDT21, PABPC1, PABPC4, PGAM5, PRRC2C, PSPC1, PTBP1, RAPGEF5, RCC2, RPL10, RPL10A, RPL11, RPL13A, RPL14, RPL17, RPL18, RPL21, RPL23A, RPL26, RPL27, RPL27A, RPL3, RPL30, RPL31, RPL34, RPL35, RPL38, RPL4, RPL7, RPL9, RPLP0, RPS11, RPS13, RPS15, RPS15A, RPS16, RPS17, RPS19, RPS2, RPS20, RPS24, RPS25, RPS3, RPS3A, RPS4X, RPS5, RPS6, RPS7, RPS8, RPS9, RTCB, RTRAF, SFPQ, SNRNP200, SNRPA, SNRPD3, SRSF1, SYNCRIP, THADA, THRAP3, TSLIG3A, UPF1, WDR33, XRCC6, YBX1, YTHDC1
Column: 41467_2024_54592_MOESM7_ESM.xlsx-Fig_3A-Unnamed_3

Genes (99): ADAR, BCLAF1, CLCC1, CSNK2A1, DDX17, DDX21, DDX3X, DDX5, DHX9, DLAT, EEF1G, EIF4A3, FASN, H1-2, H2AC21, H2AZ1, H2BC12, H3C1, H4C1, HNRNPK, HNRNPU, IFI16, IGF2BP3, ILF2, ILF3, KIF5B, LUC7L2, MATR3, MCM5, MCMBP, MYH9, OGDH, PCMT1, PRMT5, PRPF40A, PTK6, RARS1, RPL10, RPL10A, RPL11, RPL12, RPL13, RPL13A, RPL14, RPL15, RPL17, RPL18, RPL18A, RPL19, RPL21, RPL24, RPL26L1, RPL27, RPL27A, RPL28, RPL3, RPL30, RPL31, RPL32, RPL34, RPL35, RPL37A, RPL38, RPL4, RPL6, RPL7, RPL7A, RPL9, RPLP0, RPS11, RPS13, RPS15, RPS15A, RPS16, RPS18, RPS19, RPS2, RPS23, RPS24, RPS25, RPS26, RPS3, RPS3A, RPS4X, RPS6, RPS7, RPS8, RPS9, SF3B1, SF3B2, SFPQ, SLK, SRSF7, SYNCRIP, THOC2, TLN1, TOP1, VARS1, XPO1
Column: 41467_2024_54592_MOESM7_ESM.xlsx-Fig_4D-Unnamed_2

Genes (47): CSNK2A1, DDX3X, DDX5, EEF1G, EEF2, FASN, HSPA1B, OGDH, PA2G4, PGAM1, PRMT5, RCC2, RPL10, RPL11, RPL13A, RPL17, RPL19, RPL21, RPL23A, RPL26L1, RPL27, RPL27A, RPL3, RPL30, RPL31, RPL32, RPL35, RPL37, RPL38, RPL4, RPL6, RPL7, RPLP0, RPS11, RPS15, RPS15A, RPS16, RPS2, RPS25, RPS3A, RPS4X, RPS7, RPS8, RPS9, SF3B2, SYNCRIP, XRCC5
Column: 41467_2024_54592_MOESM7_ESM.xlsx-Fig_4E-Unnamed_3

Genes (94): CLCC1, CSNK2A1, DDX17, DDX21, DDX3X, DDX5, DHX9, DLAT, EEF1G, EIF4A3, FASN, H1-2, H2AC21, H2AZ1, H2BC12, HNRNPK, HNRNPU, IFI16, IGF2BP3, ILF2, ILF3, KIF5B, LUC7L2, MATR3, MCM5, MCMBP, MYH9, OGDH, PCMT1, PRMT5, PRPF40A, PTK6, RARS1, RPL10, RPL10A, RPL11, RPL12, RPL13, RPL13A, RPL14, RPL15, RPL17, RPL18, RPL18A, RPL19, RPL21, RPL24, RPL26L1, RPL27, RPL27A, RPL28, RPL3, RPL30, RPL31, RPL32, RPL34, RPL35, RPL37A, RPL38, RPL4, RPL6, RPL7, RPL7A, RPL9, RPLP0, RPS11, RPS13, RPS15, RPS15A, RPS16, RPS18, RPS19, RPS2, RPS23, RPS24, RPS25, RPS26, RPS3, RPS3A, RPS4X, RPS6, RPS7, RPS8, RPS9, SF3B1, SF3B2, SFPQ, SRSF7, SYNCRIP, THOC2, TLN1, TOP1, VARS1, XPO1
Column: 41467_2024_54592_MOESM7_ESM.xlsx-Fig_4E-Unnamed_4

Genes (65): AGO2, ATXN2L, BCLAF1, DDX1, DDX17, DDX3X, DDX5, DDX6, DHX30, DHX36, DHX9, EIF4A3, ELAVL1, EWSR1, FAM120A, FMR1, FUS, FXR1, FXR2, G3BP1, G3BP2, H1-2, HNRNPA1, HNRNPA2B1, HNRNPAB, HNRNPC, HNRNPDL, HNRNPH1, HNRNPL, HNRNPR, HNRNPU, HNRNPUL1, IGF2BP1, IGF2BP3, ILF2, KHDRBS1, LARP1, LSM12, MATR3, MOV10, NONO, NUFIP2, PABPC1, PABPC4, PGAM5, PRRC2C, PSPC1, RBM14, RPL23A, RPL35, RPS10, RPS13, RPS9, RTCB, RTRAF, SFPQ, SRRM2, SRSF1, STAU2, SYNCRIP, TAF15, THRAP3, TSLIG3A, UPF1, USP10
Column: 41467_2024_54592_MOESM7_ESM.xlsx-Fig_4E-Unnamed_6

Genes (106): APOBEC3B, BCLAF1, DDX1, DDX17, DDX21, DDX3X, DDX5, DHX30, DHX36, DHX9, ELAVL1, ERH, FAM120A, FBL, FMR1, FUS, FXR1, H1-2, HNRNPAB, HNRNPC, HNRNPDL, HNRNPH1, HNRNPH3, HNRNPL, HNRNPM, HNRNPR, HNRNPU, HNRNPUL1, IGF2BP1, IGF2BP3, ILF2, KHDRBS1, KIF2A, LRPPRC, LRRC59, MATR3, MOV10, NCBP1, NONO, NUCLEOLIN, NUDT21, PABPC1, PABPC4, PRRC2C, PSPC1, PTBP1, RCC2, RPL10, RPL10A, RPL11, RPL13A, RPL14, RPL15, RPL17, RPL18, RPL18A, RPL21, RPL23A, RPL26, RPL27, RPL27A, RPL3, RPL30, RPL31, RPL34, RPL35, RPL38, RPL4, RPL6, RPL7, RPL7A, RPL9, RPLP0, RPS10, RPS11, RPS13, RPS15, RPS15A, RPS16, RPS17, RPS19, RPS2, RPS20, RPS24, RPS25, RPS3, RPS3A, RPS4X, RPS5, RPS6, RPS7, RPS8, RPS9, RRBP1, RTCB, RTRAF, SNRNP200, SNRPD3, SRSF1, SYNCRIP, THRAP3, TSLIG3A, UPF1, WDR33, XRCC6, YTHDC1
Column: 41467_2024_54592_MOESM7_ESM.xlsx-Fig_4E-Unnamed_7

Paper: PMC11599752
